Paper: PMC8114206
Source: Rummagene, which extracts columns of genes from supplementary tables. Genes are given as human symbols even where the study used another organism, and not in the table's order.

Column: rraa086.nxml--Factors
Caption: and matrix remodeling proteases, whose characteristics are collectively called the senescence-associated secretory phenotype (SASP) (**Table 1**)  Soluble factors secreted from senescent cells mediating cGAS–STING signalingIL-6IL-8IL-1aMCP-1CXCL1CCL2CCL5TGF-b1IGFBP3bFGFVEGFMMP-3PAI-1
Genes (8): CCL5, IGFBP3, IL6, VEGFA, CXCL1, CCL2, SERPINE1, MMP3
